Paper: PMC8874583
Source: Rummagene, which extracts columns of genes from supplementary tables. Genes are given as human symbols even where the study used another organism, and not in the table's order.

Column: viruses-14-00424.nxml--Model_Name
Caption: region, and the potent transcription factors E2F, HLTF, FOXC1 and NFIC were predictive involved (**Table 5**)  Transcription factor binding sites of RNF122FOXC1HLTFNFICE2F1E2F4E2F6
Genes (6): E2F1 E2F4 E2F6 FOXC1 HLTF NFIC
